Gene lists read by software from the paper's tables and supplementary files (Rummagene). Names were converted to human gene symbols, whatever the organism studied; row order is not kept.

Genes (8): FTO GAPDH IGF2BP1 IGF2BP2 IGF2BP3 PROM1 SQLE WTAP
Column: 41419_2024_7257_MOESM1_ESM.docx-0-Genes

Paper: PMC11609299
